Paper: PMC11981775
Source: Rummagene, which extracts columns of genes from supplementary tables. Genes are given as human symbols even where the study used another organism, and not in the table's order.

Column: main.nxml-Table_1-Unnamed_0
Genes (10): TBX3, KMT2C, CDH1, ARID1A, AKT1, GATA3, PTEN, MAP3K1, PIK3CA, TP53

Column: mmc3.docx-0-Characteristic
Genes (21): PGR, CHEK2, KMT2C, ARID1A, PTEN, ATM, CDH1, TBX3, ESR1, FOXP1, MAP2K4, BRCA1, PIK3CA, MAP3K1, NF1, FOXA1, TP53, AKT1, GATA3, BRCA2, TCF7L2

Column: mmc4.docx-0-Characteristic; mmc5.xlsx-Ark1-Gene
Genes (178): MGA, FOXA1, MAP2K1, PREX2, CDH1, KDM5C, LRP1B, STAG1, RANBP2, HSP90AA1, FANCL, PLK2, NOTCH1, RAD51C, SMAD2, CBFB, FANCC, TP53, CDH4, CDKN2A, POLE, MUTYH, SPEN, CTNNA1, ATR, PTEN, LZTR1, GATA3, PHF6, HNF1A, PIK3C2B, MAP3K4, STK11, KIT, TCF7L2, PDK1, ABRAXAS1, KMT2C, EGFR, PIK3CA, PRKAR1A, MSH3, CBL, JAK3, RHOA, ASXL2, MLH1, BRD4, JAK1, SMAD4, FANCA, AR, ROS1, ERCC2, AKT3, ARID5B, EMSY, PIK3R1, RICTOR, ERBB3, PTCH1, RUNX1, ZNF217, PIK3C2G, NOTCH3, NF1, SETD2, CASP8, CDK12, GREM1, CTCF, ESR1, SMC1A, CHD4, BRCA2, FOXP1, ATRX, NOTCH4, SPTA1, KMT2B, EP300, HNRNPK, CHEK2, EPHB1, GABRA6, MET, ARID1B, BCORL1, BRIP1, STAT3, BRAF, PBRM1, EPHA7, RAD50, CCND1, PGR, KDM6A, XRCC2, EIF4A2, TBX3, BLM, MAP2K4, ARID1A, FAT1, TGFBR2, IGF1R, SOX9, FGF5, MSH6, CREBBP, KEAP1, PMS1, RIT1, ERCC3, TOP2A, GPS2, IDH2, CDK6, MAP3K13, PARP1, MTOR, SF3B1, RBM10, GRIN2A, RASA1, YAP1, RECQL4, ATM, BCL2L2, RB1, ERBB2, BARD1, VTCN1, SLX4, FGFR3, ASXL1, PTPRT, ABL1, MPL, PALB2, SMARCA4, TET2, TSC1, AXIN2, BAP1, RAD54L, FANCI, GEN1, CDKN1B, NBN, PTPRD, DNMT3A, NFE2L2, MRE11, ZFHX3, RAC1, KMT2D, IKZF1, SPOP, DOT1L, MAPK1, KRAS, AKT1, MAP3K1, CUX1, KAT6A, ANKRD11, KMT2A, BRCA1, PRKDC, FBXW7, TAF1, PIK3CD, NCOR1, CDKN2B, AXIN1, NSD1, TRAF7
